Source: Rummagene, which extracts columns of genes from supplementary tables. Genes are given as human symbols even where the study used another organism, and not in the table's order.

Genes (7): C12orf57, C2, C3, C4A, F2, F3, PLEKHM1
Column: main.nxml--Formula
Caption: addition, the DE at 6 h for the HP-β-CD–FLB inclusion complexes increased by twofold (**Table 3**)  Dissolution Efficiency of FLB formulaeB1B2C1C2C3C4C10F1F2F3

Paper: PMC8463492
